Paper: PMC7793273
Source: Rummagene, which extracts columns of genes from supplementary tables. Genes are given as human symbols even where the study used another organism, and not in the table's order.

Column: pcbi.1008488.s002.xlsx-Tab_S2_-_PscanChIP_Re-run-TF_name
Caption: where peaks bound by NF-YB and the said factor overlap. The results, shown in **S2 Table**  PscanChIP second run results.Factors belonging to Table 2 undergone to a second run of PscanChIP restricted to co-binding region with NF-YB. White/yellow background entries refers to first run, whereas white/black refers to second run results.(XLSX)  Click here for additional data file
Genes (42): BHLHE40 CBFB CCNT2 CREB3L1 E2F6 E2F8 E4F1 ELF4 ELK1 ELK4 ETS1 GABPA GABPB1 GTF2F1 HDGF HMGN3 HNRNPLL KDM5B KLF5 MAX MAZ MNT MTA3 MXI1 MYC NFATC3 NFE2L2 NR2C1 NRF1 PML POLR2A POLR2B POLR2H RB1 SIN3A SMAD5 TAF1 TBL1XR1 TBP TCF7L2 YY1 ZNF143

Column: pcbi.1008488.s009.xlsx-Tab_S9_-_Pscan_DOWN-TF_NAME; pcbi.1008488.s008.xlsx-Tab_S8_-_Pscan_UP-TF_NAME
Caption: Enriched TFBS motif in promoter of down-regulated genes.Pscan output.(XLSX)  Click here for additional data file
Genes (370): ALX3 AR ATF4 ATF7 BARHL2 BARX1 BATF3 BCL6B BHLHE22 BHLHE23 BHLHE40 BHLHE41 BSX CDX1 CDX2 CEBPA CEBPB CEBPD CEBPE CEBPG CENPB CLOCK CREB1 CREB3 CREB3L1 CTCF CUX1 CUX2 DBP DLX6 DMRT3 DUX4 DUXA E2F1 E2F2 E2F3 E2F4 E2F6 E2F7 E2F8 EBF1 EGR1 EGR2 EGR3 EGR4 EHF ELF1 ELF3 ELF4 ELF5 ELK1 ELK3 ELK4 EMX1 EMX2 EN1 EN2 EOMES ERF ERG ESR1 ESR2 ESRRA ESRRB ESX1 ETS1 ETV1 ETV2 ETV3 ETV4 ETV5 ETV6 EVX1 EVX2 FEV FIGLA FLI1 FOS FOSL1 FOSL2 FOXA1 FOXB1 FOXC1 FOXC2 FOXD1 FOXD2 FOXF2 FOXG1 FOXH1 FOXI1 FOXL1 FOXO3 FOXO4 FOXO6 FOXP1 FOXP2 FOXP3 GABPA GATA2 GATA3 GATA5 GBX1 GBX2 GCM1 GCM2 GLI2 GLIS1 GLIS2 GLIS3 GMEB2 GRHL1 GSC GSC2 GSX1 GSX2 HES5 HES7 HESX1 HEY1 HEY2 HIC2 HINFP HLF HLTF HMBOX1 HNF1A HNF1B HNF4A HNF4G HOXA10 HOXA13 HOXA2 HOXA5 HOXB13 HOXB2 HOXB3 HOXC10 HOXC11 HOXC12 HOXC13 HOXD11 HOXD12 HOXD13 HSF1 HSF2 HSF4 ID4 INSM1 IRF1 IRF2 IRF7 IRF8 IRF9 ISL2 ISX JDP2 JUN JUNB JUND KLF13 KLF14 KLF16 KLF5 LBX1 LBX2 LEF1 LHX2 LHX6 LHX9 LIN54 LMX1A LMX1B MAFF MAFG MAFK MAX MEF2A MEF2B MEF2C MEF2D MEIS1 MEIS2 MEIS3 MEOX1 MEOX2 MGA MIXL1 MLX MLXIPL MNT MNX1 MSC MSX1 MSX2 MTF1 MYBL1 MYBL2 MYF6 MZF1 NEUROD2 NEUROG2 NFAT5 NFATC1 NFATC2 NFATC3 NFE2 NFE2L2 NFIA NFIC NFIL3 NFIX NFKB1 NFKB2 NFYA NFYB NHLH1 NKX2-3 NKX2-8 NKX3-1 NKX3-2 NKX6-1 NKX6-2 NOTO NR2C2 NR2F1 NR3C1 NR3C2 NR4A2 NRF1 NRL OLIG1 OLIG2 OLIG3 ONECUT1 ONECUT2 ONECUT3 OTX1 OTX2 PAX1 PAX3 PAX4 PAX5 PAX7 PAX9 PBX1 PDX1 PHOX2A PITX3 PKNOX1 PKNOX2 PLAG1 POU1F1 POU2F1 POU2F2 POU3F1 POU3F2 POU3F3 POU3F4 POU4F1 POU4F2 POU4F3 POU5F1B POU6F1 POU6F2 PPARG PRDM1 PROP1 PROX1 PRRX1 RARA RAX RAX2 REL RELA REST RFX2 RFX3 RFX4 RFX5 RHOXF1 RORA RREB1 RUNX1 RUNX2 RUNX3 RXRB RXRG SCRT1 SCRT2 SHOX SMAD3 SNAI2 SOX10 SOX21 SOX4 SOX8 SOX9 SP1 SP2 SP3 SP4 SP8 SPDEF SPI1 SPIB SPIC SREBF1 SREBF2 SRF SRY STAT1 STAT3 TBP TBR1 TBX1 TBX15 TBX19 TBX2 TBX20 TBX21 TBX4 TBX5 TBXT TCF3 TCF4 TCF7L2 TEAD1 TEAD3 TEAD4 TEF TFAP2A TFAP2B TFAP2C TFAP4 TFCP2 TFE3 TFEB TFEC TGIF1 TGIF2 THAP1 TP53 TP63 TP73 UNCX USF1 USF2 VAX1 VAX2 VENTX VSX1 VSX2 XBP1 YY1 YY2 ZBED1 ZBTB18 ZBTB33 ZBTB7A ZBTB7B ZBTB7C ZEB1 ZIC1 ZIC3 ZIC4 ZNF143 ZNF263 ZNF354C ZNF410 ZNF740

Column: pcbi.1008488.s001.xlsx-Tab_S1_-_Positional_Bias-TF
Caption: all factors higher than the original PscanChIP threshold, but still significant. As shown in **S1 Table**  P-values associated to positional bias output by PscanChIP run on peaks summit of TF ChIP-seq experiment.TFs scored as positive, i.e. whose p-value<10−10, in at least one cell line are reported.(XLSX)  Click here for additional data file
Genes (33): ATF1 ATF2 ATF3 ATF4 CEBPB CEBPZ CHD2 CTCF EMSY FOS IRF3 JUND MAFF MAFG MAFK MBD2 MEIS2 MITF NFIC NFYA NFYB PBX2 PBX3 PKNOX1 RAD21 RAD51 RFX5 RUNX3 SMC3 SP1 USF1 USF2 ZNF143

Column: pcbi.1008488.s003.xlsx-Tab_S3_-_All_vs_All_inYB-TF_name_A; pcbi.1008488.s003.xlsx-Tab_S3_-_All_vs_All_inYB-TF_name_B
Caption: to co-association scores computed from the p-value associated with the significance of the overlap (**S3 Table**)  Pairwise overlap results restricted to NF-YB peak regions.(XLSX)  Click here for additional data file
Genes (361): ADNP AFF1 AGO1 ARHGAP35 ARID1B ARID2 ARID3A ARNT ASH1L ASH2L ATF1 ATF2 ATF3 ATF4 ATF7 BACH1 BATF BCL11A BCL3 BCOR BDP1 BHLHE40 BMI1 BRCA1 BRD4 BRD9 BRF1 BRF2 CAVIN1 CBFA2T2 CBFA2T3 CBFB CBX1 CBX3 CBX5 CBX8 CC2D1A CCAR2 CCNT2 CDC5L CEBPB CEBPZ CHAMP1 CHD1 CHD2 CHD4 COPS2 CREB3 CREB3L1 CREM CSDE1 CTBP1 CTCF CTCFL CUX1 DACH1 DDX20 DEAF1 DEK DIDO1 DNMT1 DPF2 E2F1 E2F4 E2F5 E2F6 E2F7 E2F8 E4F1 EED EHMT2 ELF1 ELF4 ELK1 ELK4 EMSY EP300 EP400 ESRRA ETS1 ETS2 ETV1 ETV6 EWSR1 EZH2 FIP1L1 FOS FOSL1 FOXA1 FOXJ2 FOXK2 FOXM1 FUS GABPA GABPB1 GATA1 GATA2 GATAD2A GATAD2B GMEB1 GTF2A2 GTF2B GTF2E2 GTF2F1 GTF3C2 HCFC1 HDAC2 HDAC3 HDAC6 HDAC8 HDGF HES1 HINFP HLTF HMBOX1 HMGN3 HNRNPH1 HNRNPK HNRNPL HNRNPLL HNRNPUL1 HSF1 ID3 IKZF2 ILF3 ILK IRF1 IRF2 IRF3 IRF4 IRF5 IRF9 JUN JUNB JUND KAT2A KAT8 KDM1A KDM4B KDM5B KHSRP KLF1 KLF13 KLF16 KLF5 L3MBTL2 LARP7 LEF1 MAFF MAFG MAFK MAX MAZ MBD2 MCM2 MCM3 MCM5 MEF2A MEF2B MEF2C MEF2D MEIS2 MGA MIER1 MITF MLLT1 MNT MTA1 MTA2 MTA3 MXI1 MYB MYBL2 MYC MYNN NBN NCOA4 NCOA6 NCOR1 NELFE NEUROD1 NFATC1 NFATC3 NFE2 NFE2L1 NFE2L2 NFIC NFRKB NFXL1 NFYA NFYB NKRF NONO NR0B1 NR2C1 NR2C2 NR2F1 NR2F2 NR2F6 NR4A1 NRF1 NUFIP1 PAX8 PBX2 PBX3 PCBP1 PCBP2 PHB2 PHF20 PHF21A PHF8 PKNOX1 PML POLR2A POLR2B POLR2G POLR2H POLR3A POLR3G POU5F1 PRDM1 PRDM10 PRPF4 PTBP1 PTTG1 PYGO2 RAD21 RAD51 RB1 RBBP5 RBFOX2 RBM14 RBM15 RBM17 RBM22 RBM25 RBM34 RBM39 RCOR1 RELA RELB REST RFX1 RFX5 RLF RUNX3 RXRA SAFB SAFB2 SAP30 SETDB1 SFPQ SIN3A SIN3B SIRT6 SIX5 SKIL SMAD1 SMAD2 SMAD5 SMARCA4 SMARCA5 SMARCB1 SMARCC1 SMARCC2 SMARCE1 SMC3 SNIP1 SNRNP70 SOX6 SP1 SPI1 SREBF1 SREBF2 SRSF1 SRSF3 SRSF7 SRSF9 STAT1 STAT3 STAT5A SUPT20H SUPT5H TAF1 TAF15 TAF7 TAF9B TAL1 TBL1XR1 TBP TBX21 TCF7 TCF7L2 TEAD2 TEAD4 TFDP1 THAP1 THRA THRAP3 TOE1 TRIM24 TRIP13 TSC22D4 U2AF1 U2AF2 UBTF USF1 USF2 VEZF1 WRNIP1 XRCC3 XRCC5 YBX1 YBX3 YY1 ZBED1 ZBTB11 ZBTB2 ZBTB33 ZBTB40 ZBTB7A ZBTB8A ZC3H11A ZC3H8 ZEB1 ZFP36 ZFP91 ZFX ZHX1 ZKSCAN1 ZKSCAN8 ZMIZ1 ZMYM3 ZNF143 ZNF148 ZNF175 ZNF197 ZNF207 ZNF217 ZNF24 ZNF263 ZNF274 ZNF280A ZNF282 ZNF318 ZNF354B ZNF384 ZNF395 ZNF507 ZNF512 ZNF584 ZNF589 ZNF592 ZNF622 ZNF644 ZNF687 ZNF766 ZNF83 ZNF830 ZSCAN29 ZZZ3
